Paper: PMC5648801
Gene lists read by software from the paper's tables and supplementary files (Rummagene). Names were converted to human gene symbols, whatever the organism studied; row order is not kept.

Column: 41467_2017_1018_MOESM5_ESM.xlsx-Sheet1-Supplementary_Data_2_Predicted_upstream_regulators_of_genes_in_immune_signature_score
Caption: melanoma without prior treatment for metastases other than isolated limb perfusion were used for analysis**2**  Supplementary Data 2
Genes (40): ADCYAP1, CD40LG, CSF2, CSF3, EBI3, ESR1, HMOX1, IFNA2, IFNB1, IFNG, IL10, IL10RA, IL15, IL18, IL1A, IL1B, IL1RN, IL2, IL27, INSIG1, IRF4, IRF7, KRAS, MAPK1, MYC, NKX2-3, NOD2, NR1H3, POR, PRDM1, RELA, RPSA, SMARCA4, SOCS1, SOCS3, STAT1, TLR4, TLR7, TNF, TRIM24

Column: 41467_2017_1018_MOESM8_ESM.xlsx-SD5-Supplementary_Data_5_Cancer_genes_with_frequent_mutation_or_copy_number_alteration
Caption: genes that have been designated drivers in previous studies47 (Fig. 6a and Supplementary Data **5**)  Supplementary Data 5
Genes (371): ACO1, ACVR1B, ACVR2B, ADGRL4, ADNP, AGBL5, AJUBA, AKT1, ALB, ALK, ALKBH6, ALPK2, AMER1, ANK3, APC, APOL2, ARHGAP35, ARID1A, ARID2, ARID5B, ARL15, ARL2, ARL6IP1, ARMCX1, ASXL1, ASXL2, ATM, ATP1B4, ATP5F1B, ATRX, AXIN2, AZGP1, B2M, BABAM2, BAGE, BAP1, BCLAF1, BCOR, BHMT2, BLOC1S3, BRAF, BRCA1, BRCA2, C12orf57, C19orf33, C1QL2, C3orf62, C3orf70, CAP2, CARD11, CASP8, CBFB, CC2D1B, CCDC120, CCDC6, CCND1, CD1D, CD300LG, CD38, CD5L, CD70, CD79B, CDC27, CDC50B, CDH1, CDK12, CDK4, CDKN1A, CDKN1B, CDKN2A, CDX1, CEBPA, CEP76, CHD4, CHD8, CIC, CIMIP2A, CLEC4E, CNBD1, CNKSR1, COA4, COL5A1, COL5A3, CPS1, CREBBP, CSAG1, CSNK2A1, CTCF, CTNNB1, CUL4B, CUX1, CXCL9, CYP7B1, DDX3X, DDX5, DHDH, DIAPH1, DIS3, DNAH12, DNER, DNMT3A, DPRX, DUSP19, EAF1, EEF1A1, EGFR, EIF1AX, EIF2S2, ELF3, ELOC, EP300, EPB41L3, EPHA2, EPS8, ERBB2, ERBB3, ERCC2, ETHE1, EZH1, EZH2, EZR, FAM228A, FAM8A1, FAT1, FBXW7, FGFBP1, FGFR2, FGFR3, FKBP2, FLG, FLT3, FOXA1, FOXQ1, FRG1, FRMD7, FUBP1, GATA3, GFER, GNA13, GNB1, GNPTAB, GOT1, GPATCH4, GPS2, GUSB, GZMA, H1-4, H2BC15, H3C2, H3C3, H4C5, HIF1A, HLA-A, HLA-B, HLA-C, HRAS, HSP90AB1, HSPA6, IDH1, IDH2, IFITM1, IHO1, IL32, IL7R, ING1, INPPL1, INTS12, IPO7, IRF4, IRF6, ITGB7, ITPKB, JTB, KDM5C, KDM6A, KEAP1, KEL, KIT, KLHL8, KMT2A, KMT2C, KRAS, LARP4B, LASP1, LCE4A, LCTL, LMAN1, LPAR2, LZTR1, MAP2K1, MAP2K4, MAP3K1, MAP4K3, MBD1, MBD6, MED12, MED23, MET, MGA, MICAL2, MLF2, MMD, MORC4, MPO, MRPS25, MTOR, MUC17, MUC4, MUC7, MXRA5, MYB, MYCN, MYD88, MYOCD, NBPF1, NCOR1, NF1, NFE2L2, NKIRAS2, NOTCH1, NPM1, NRAS, NSD1, NTN4, NUP210L, ODAM, OMA1, OR4A16, OR52N1, OTUD7A, OVOL1, PBRM1, PCBP1, PDAP1, PDCD2L, PDSS2, PHF6, PIGB, PIGZ, PIK3CA, PIK3R1, PLCG2, POLE, POU2AF1, POU2F2, PPM1D, PPM1F, PPP2R1A, PPP6C, PRDM1, PTEN, PTH2, PTPA, PTPN11, PTPN12, QKI, RAB40A, RAC1, RAD21, RAD51C, RASA1, RB1, RBM10, RGS2, RHEB, RHOA, RIMS2, RIT1, RNF43, RPL19, RPL22, RPL5, RPS15, RPS2, RPSA, RPTN, RSBN1L, RUNX1, RXRA, RYBP, SACS, SELP, SERPINB13, SETD2, SETDB1, SF3B1, SGF29, SGK1, SHOX, SIRT4, SLC17A8, SLC1A3, SLC22A14, SLC25A15, SLC25A5, SLC26A3, SLC44A3, SLC4A5, SMAD2, SMAD4, SMAP1, SMARCA4, SMARCB1, SMC1A, SMC3, SNX25, SOS1, SOX17, SOX9, SP8, SPEN, SPOP, SPX, SSX5, STAG2, STK11, STX2, TAP1, TBC1D12, TBL1XR1, TBX3, TCAP, TCF7L2, TCP11L2, TDRD10, TENT4B, TENT5C, TET2, TGFBR2, THAP12, TIMM17A, TM4SF1, TMCO2, TMED10, TMEM88, TMEM92, TNF, TNFRSF14, TP53, TP53BP1, TPX2, TRAF3, TRAT1, TRIM23, TRIM6-TRIM34, TSC1, TTLL9, TXLNA, TXNDC8, U2AF1, UBC, UBXN4, UPP1, USO1, VHL, WASF3, WHR1, WT1, XCL1, XIRP2, XPO1, ZFHX3, ZFP36L1, ZNF180, ZNF471, ZNF483, ZNF492, ZNF620, ZNF706, ZNF750, ZRANB3

Column: 41467_2017_1018_MOESM8_ESM.xlsx-SD5-Unnamed_1
Caption: genes that have been designated drivers in previous studies47 (Fig. 6a and Supplementary Data **5**)  Supplementary Data 5
Genes (86): ADAMTS20, AKT3, AR, BCL2L1, BCL2L2, BIRC2, BIRC7, BPTF, CABLES1, CCNE1, CDK6, CRKL, DDX11, DHRS13, DYRK1B, E2F3, EGFR, ELK3, ERAL1, ERBB2, FGFR1, FLOT2, FLT4, FOXO1, GAB2, GPC5, GRB2, HMGA2, ID1, IGF1R, IRS2, ITGB4, JUN, KDR, KIT, KRAS, LGALS7, LHX3, LRRC10, LTO1, MAFA, MAPK7, MCL1, MDM2, MDM4, MET, MIEN1, MRPL41, MYB, MYC, MYCL, MYCN, MYOC, NGFR, NKX2-1, NRARP, PARP10, PEA15, PHB1, PHF12, PIK3CA, PLAT, POU1F1, PRKCG, PRKCI, PRRC2C, PTP4A1, PTP4A3, REG4, RPS6KB1, RRM2B, SFTPA1, SINHCAF, SPRY3, TERT, TP73, TRAF2, TSEN34, TSPAN31, VEGFA, WNK1, WSB1, WT1, ZBTB10, ZNF217, ZNF704

Column: 41467_2017_1018_MOESM8_ESM.xlsx-SD5-Unnamed_2
Caption: genes that have been designated drivers in previous studies47 (Fig. 6a and Supplementary Data **5**)  Supplementary Data 5
Genes (118): AJAP1, ANKS1B, ANO7, APC, ATM, ATP1B2, BBC3, CADM1, CCDC89, CCDC90B, CDH13, CDKN2A, CDKN2B, CFAP206, CHFR, CHL1, CLDN4, CNP, CNTNAP2, COLEC12, CSMD1, DCC, DCT, DFFB, DKK1, DLG2, DMD, DPYSL2, DSCAM, ETV6, FH, FHIT, FLRT3, FOXC1, FOXD4, FRG2, FUT9, GJA10, GPC6, GPHN, GTF3C6, GZMM, HBZ, ING5, LATS2, LRP1B, LSAMP, MACROD2, MAGI2, MAGI3, MAP2K4, MELK, MGMT, MYT1L, NAALADL2, NCAPG2, NDRG2, NEGR1, NF1, OPCML, PALS1, PARD3B, PARD6G, PAX5, PDE4D, PLK2, PLPP2, POTEB, PRIMA1, PRKG1, PRKN, PRSS1, PTEN, PTPRD, PTPRN2, RASSF7, RB1, RB1CC1, RBFOX1, RBL2, ROS1, RYR2, SCGB3A1, SDK1, SFN, SHOX, SMAD4, SMIM8, SNTG1, SOX12, SPMAP2, ST18, STMN4, SYCE1, TCIM, TMEM126A, TMPRSS2, TP53, TPGS1, TRB, TUBB8, TUBE1, TUBGCP3, TUBGCP4, TUBGCP6, VPREB1, WWOX, ZBTB48, ZMAT4, ZNF141, ZNF18, ZNF219, ZNF324, ZNF492, ZNF596, ZNF678, ZNF750, ZNF99

Column: 41467_2017_1018_MOESM4_ESM.xlsx-Table_S1-Unnamed_1; 41467_2017_1018_MOESM4_ESM.xlsx-Table_S1-Unnamed_6; 41467_2017_1018_MOESM4_ESM.xlsx-Table_S1-Unnamed_8
Caption: and clinical responders were defined by objective responders (complete and partial) according to RECIST **1**  Supplementary Data 1
Genes (93): ACSL3, AP2B1, APOL6, ARHGAP15, ARHGAP9, ARHGDIB, B2M, BTN3A1, BTN3A3, CALHM6, CCL5, CD8A, CD8B, CEP72, CGREF1, CIBAR1, CXCL10, CXCL2, CXCL3, CXCL9, CYTIP, DNAL1, EPSTI1, FANCI, GBP4, GBP5, GLRB, GPR171, GPSM1, HLA-A, HLA-B, HLA-C, HLA-DMA, HLA-DRA, HLA-E, HLA-F, HLA-G, HOMER1, ICOS, IKZF3, IL23A, IL2RG, INPP5D, IRF1, ITGAL, JAK2, JAM3, KIAA1549, KLRD1, LCK, LCP1, LONRF2, MAP1B, MAPK10, MSI2, NFKBIA, NR2F6, PASK, PGPEP1, PLAAT4, PLEKHA4, POP1, PRF1, PRKCQ, PSMB10, PSMB8, PTGER4, RETREG1, RIPOR2, S100A16, SLAMF6, SLAMF7, SLC26A2, SLITRK6, SPATA9, SPOCK2, SRXN1, STAT1, STAT4, TAP2, TBX21, TLCD4, TNFAIP3, TNFRSF9, TOX, TRIB3, TXNIP, UBD, UBE2L6, USP9Y, UTY, YME1L1, ZBTB8A

Column: 41467_2017_1018_MOESM9_ESM.xlsx-SD6-Supplementary_Data_6_Somatic_mutations_significantly_associated_with_immune_signature_score
Caption: somatic mutations in 373 genes that have been designated drivers in previous studies47 (Fig. **6**)  Supplementary Data 6
Genes (64): ALPK2, ARID1A, ASXL1, ATM, AXIN2, B2M, BCOR, C3orf70, CARD11, CASP8, CDC27, CDKN2A, CEBPA, CHD4, CHD8, CIC, CIMIP2A, CNKSR1, CREBBP, CUX1, DDX3X, DHDH, DNMT3A, EP300, EPHA2, EZH2, FAM8A1, FAT1, FLG, FRG1, H1-4, HLA-A, HLA-B, HLA-C, KRAS, MBD6, MTOR, MUC17, MUC4, MUC7, MXRA5, NOTCH1, PBRM1, PLCG2, POLE, PTPN12, RASA1, RIMS2, RNF43, SACS, SETD2, SGK1, SLC22A14, SMAD4, SOS1, SPEN, SPOP, TGFBR2, TP53BP1, XIRP2, ZFHX3, ZNF483, ZNF492, ZNF750

Column: 41467_2017_1018_MOESM11_ESM.xlsx-SD8-Supplementary_Data_8_Deleted_genes_significantly_associated_with_immune_signature_score
Caption: We next examined the association of IS scores with previously identified copy number-dependent drivers (**8**)  Supplementary Data 8
Genes (21): ATP1B2, CFAP206, CHL1, CNP, DKK1, DPYSL2, DSCAM, FHIT, FUT9, GJA10, GTF3C6, LSAMP, PRKG1, PTEN, RB1, ROS1, STMN4, TMPRSS2, TP53, TUBB8, TUBE1

Column: 41467_2017_1018_MOESM10_ESM.xlsx-SD7-Supplementary_Data_7_Amplified_genes_significantly_associated_with_immune_signature_score
Caption: We next examined the association of IS scores with previously identified copy number-dependent drivers (8**7**)  Supplementary Data 7
Genes (24): AKT3, BIRC2, BIRC7, BPTF, CRKL, E2F3, EGFR, ELK3, ERBB2, FGFR1, FLT4, GAB2, MAPK7, MDM2, MDM4, MYC, MYOC, NGFR, PHB1, PHF12, PLAT, RRM2B, ZBTB10, ZNF704
